Gene lists read by software from the paper's tables and supplementary files (Rummagene). Names were converted to human gene symbols, whatever the organism studied; row order is not kept.

Genes (1045): RPSA, ITGA1, CST3, GRB2, IGF2, CTSE, WNT1, CEBPD, IKBKE, AR, GNB3, BMP6, MCAM, HNF1B, BAG6, BARD1, NEUROG1, EBF2, NR3C1, NFKB2, HOXB9, MACROH2A1, E2F3, SMARCA2, PADI2, MYT1, CD14, ZBTB16, FBXO32, NELFB, NTRK2, ESR1, THRA, FOXM1, APC, CBX5, FBN1, FOXP1, ALOX15, ITIH1, NODAL, HDGF, COMMD3-BMI1, EIF2AK4, PENK, TSC2, OSTM1, ENTPD1, CTSZ, TICAM1, PLA2G2D, CD28, CD2, ADRA1A, BCL6, CXCL1, LPL, GJC1, CACNA1A, MAVS, FGFR2, SPDEF, GFI1, C6, MYOD1, LDLR, ACSL5, VEGFA, IFNE, NFKB1, PPP2CA, IL17RA, PSIP1, PAPPA, ALB, HDAC3, HDAC4, DSP, GNRH1, CCL11, BTNL2, MMP7, TGFBR1, ARID2, BSCL2, PRKCD, CYBB, JAK1, SHH, PIM1, CAT, IFNL3, KLK6, SLIT2, SRF, HSP90AA1, CCNH, BNIP3L, FA2H, WNT5A, ZEB2, NFKBIA, BID, HSD11B1, XPO1, PROC, SPHK2, IL16, CDC73, CD300LD, STAT3, TGM2, MTA3, TYROBP, SCAP, GATA1, CIITA, TBK1, SQSTM1, MYOC, PON1, ELOVL5, HOXA7, SPTBN2, AGO2, SOX17, MSR1, NDST2, ADAM17, UBE3A, SERPINC1, TNC, GLI3, RETNLB, F3, MEN1, KITLG, CSF2, MAPKAPK2, NFYC, CDK4, TFRC, TFEB, ITGAV, ALOX15B, CXCL5, SMARCB1, ZBED6, TGFB1I1, PTGES, LSS, TCF7, BIRC5, KCNE3, NOS2, C5, EP400, TLR5, FOXO3, NFKBIB, ICAM1, IL18, IFNA2, HIF1A, PHLPP1, STAT1, KMT2D, EIF3E, IL1R1, FKBP5, EFNA1, LGALS1, RRP1B, NCF4, PTP4A2, ADCYAP1, C3, IFNLR1, BMX, SEMA4D, RAF1, CBX4, LUM, DMP1, MARK2, SUMO3, SPIB, SMARCA4, TCF7L2, PALS1, PARP1, CLOCK, HRG, ADORA1, GLIS2, RAC1, NREP, IL15, MN1, OSM, MGLL, CAV1, MAP2K5, HMGN1, PTGER2, TLR3, PRNP, BRD8, UCP1, IGF2BP1, MMP9, SPRY2, GDF9, EFNA4, ROCK2, TERT, KMT2A, HOXA10, PKD1, SFTPA1, PIK3CA, JAG1, KRT17, REL, MYBL2, PTH, SMAD5, ID2, MEF2A, NFAT5, NFATC2, IRF4, CCR1, TREM2, C9, ZFP36, LHX1, SMO, TLR9, RIPK2, IL2, TMSB4X, ALDH2, PTPRE, IDO1, ATF4, CFB, BCL2L1, SMOC2, MAP3K8, CUX1, ANXA1, ZC3H12A, SNCA, IL17F, B3GNT2, CD3E, CD200, DUSP1, NCOA4, THPO, EFEMP2, TRPV4, PPIF, SOX11, SP6, CCL3L3, RET, VIP, SMAD4, NCF1, ACVRL1, FOLR1, CDH11, IL10RA, PTEN, CTSV, FGF2, CASP8, DDR2, HOXA9, S1PR3, EGR3, ORAI1, TAF4B, GNB1, DNASE2, RELA, EFNA2, PTH1R, CXCR4, LY96, MAP3K7, ADGRF5, BGN, IL1A, THY1, OSCAR, TRAF3, HBEGF, B2M, ABCD2, XRCC5, ASXL2, AXIN1, IFNGR1, PPP2R2A, FUT8, IRF8, SEMA7A, LY6E, IKZF1, OLR1, SERPINF1, LMNB1, SASH1, TAC1, TLE1, PTHLH, MED13, PIN1, POR, MBD1, PIK3R1, CEBPB, NOTCH1, KRAS, PLAT, AZU1, DNMT3B, TNFSF11, CR1L, ARHGDIG, C5AR1, SIN3B, DOCK8, ERBB3, RHO, HDAC9, EZH2, NR4A2, C1QTNF12, RUNX3, ILK, DES, FCGR1A, GLI2, FGF1, NFATC4, F2RL1, ACTL6A, CEACAM1, ABCC1, HDAC2, NFIB, GNE, TGFB3, EPHB1, EDNRA, S100A9, CCL5, SLC39A8, DPP4, ABCB4, SREBF2, IL17D, TRAF2, ITK, LRRC8C, INSIG1, PRKD2, BMP4, PTPN22, RABL6, CSNK2A2, INSR, SAA1, TBX5, CFH, CREB1, CDC42, TIMP1, HLX, RASSF1, ACTB, IKBKG, E2F1, CXCL12, EHF, CTSC, SAMSN1, SFRP1, TET2, TNFRSF9, PRMT2, LGR4, REN, SCARB1, GLI1, ZNF521, ELF2, LCK, CCND1, IL1RN, ABCA1, ELN, IL17A, CRHR1, NPR1, S1PR2, THBD, PRKCB, FZD8, HDAC1, TENM1, TAF1, STAT5A, TP63, RETN, HOXD9, SIN3A, IL10RB, TAF10, CDKN1B, CXCL2, TLR7, MYC, ENG, STAT4, TIRAP, IRF6, ERN1, ZXDC, IFNAR1, BCOR, SOX7, RPS6KB1, NOX4, CTSB, TFF3, VCAN, TFAP4, MIF, TEAD4, TP73, ROR1, CCND3, CSK, RARRES2, PRKG1, SMURF1, PF4, SHC1, EEF1A2, TNFSF12, EGF, PDGFB, KDM4C, SATB1, C3AR1, MFAP2, ERG, ADIPOQ, MST1, CCN6, ERBB4, TRIB3, SFTPD, ETV5, MAPK7, HRAS, MBD3, FOXD3, BCL3, CMA1, GH1, CLDN7, FOXL2, KNG1, HNF4A, IFNG, CDKN2B, NEDD9, CHEK1, GPNMB, MYCT1, TGFA, CTNNB1, STK40, TFAP2A, ALDH1A2, H1-6, L1CAM, ACP1, SKI, PTPN1, TRG, HMGA1, KAT6A, MTF1, MMP3, LIPE, NLRC4, SOCS3, PILRA, CDKN1A, TGFB2, FLT3LG, ELF5, ELF1, LTF, FADD, PPARA, PBX1, PGF, ARRB2, S100A4, MMP13, HCK, IL21, BMPR2, AKR1C3, CEBPA, IFNK, TAF4, PTGER1, VTN, IL11RA, ELK1, PAX7, MEFV, LOX, PARP2, PRKD1, USF1, MADD, TNFRSF11A, LTBR, PLG, CALR, NFYB, IFNB1, CXCL3, CD38, ADM, ADORA2A, INHA, BCO1, CTLA4, ERBB2, EIF4G1, SOX2, CKS2, IL11, ROR2, PPIG, TRIM24, TAL1, CKS1B, HMGB1, P2RX7, SMARCE1, CALCA, TWIST1, THRB, SLPI, AKT1, RGS2, ADRB1, UGDH, ITGB2, XDH, TANK, SMAD2, ID3, NKX2-3, HGF, IL2RG, PDLIM2, CXCL8, IL32, CST5, RFXANK, NR3C2, HMOX1, MAPK1, STING1, SNAI1, ODC1, CSF3R, BMPER, SP3, SERPIND1, IL27, IL5, SIM1, DLL4, HSF1, NFIX, PPT1, ITGB1, CASP1, PRKAA1, IL4, MTPN, GNB2, BIRC2, TYRO3, CTBP1, PLAU, PRDX4, RASSF5, IL6, FGF16, HIC1, DCN, PLK2, ATG7, NDRG1, WWTR1, NOTCH3, CCNK, TRAF3IP2, TNFSF14, IRS1, CSF3, TPM3, TRAF6, LIPG, CYP1A2, CD4, RBPJ, RBL1, GATA2, CETP, NUPR1, SOX4, IL33R, NT5E, EBI3, ATF3, WNT3A, CCL22, PSEN2, ASXL1, TREM1, MYD88, CCL2, EGR2, CD180, TCF3, MAP2K1, USP7, ABCG1, RAD21, GNA15, SELE, PDE5A, LY86, NOD1, DYSF, SULF2, RFXAP, SOX3, MTA1, CCN5, F2, PTX3, NR1H2, AURKB, SOCS6, CD47, MED14, IFNL1, TSLP, SMARCD3, LY75, C7, NOS3, COL2A1, NOG, VGLL3, GLRX, ESR2, APP, TNFRSF17, PLP1, PPARGC1A, E2F2, DACH1, LBP, IDH1, STK11, JUNB, MAPK14, SIRT2, CCR2, SOX9, RARA, SCUBE3, MDK, YES1, IL23A, OPRK1, AGRN, CHRNA7, RBL2, IL10, EDN1, QRFP, CAPN1, IL3, PTPRJ, NRIP1, SNAI2, ADRA1D, PAX3, ADA, FGF21, FKBP4, DICER1, ZEB1, YAP1, MAPK3, LGALS3, JAK2, HOXA3, ETS2, TBX2, NLRP3, MAP3K1, CHI3L1, ADORA2B, FGF3, SBDS, CCN2, EREG, MEOX2, KISS1R, CAMP, KDM5B, F7, TRPS1, TERF2IP, PARP9, SPI1, FOSL1, TF, NRAS, KDM1A, PPP1R13L, MYOCD, CYP1A1, DYRK1A, IGF1, TNF, TIMP3, S100A8, NGFR, MAPK8, IPMK, EIF2AK3, SMAD1, IFIH1, RUNX1, EIF4E, HNRNPA2B1, NCOR2, MYLIP, MNT, ATF2, LCN2, RANBP9, SREBF1, NUDT2, TOB1, MYCN, CX3CR1, BDNF, PRKAA2, TLR2, PRL, B4GALT1, NKX3-1, CNR1, APOA1, CD24, PPARG, ADCY7, FAS, TWIST2, SPRY1, RCE1, FLT3, KIT, EP300, SMAD7, POU5F1, EGFR, PDCD4, DTX1, CD44, TFAP2C, HSPB8, UCN, SELPLG, CDKN2A, SH3BP2, CTSS, CD40LG, BRD2, ELF3, UPF2, C1QA, CCAR1, SIX5, WT1, HOXC8, TGFB1, HSPG2, NOD2, E2F7, POU2F2, MOG, FBXW7, MITF, TEAD2, SUMO2, TNFRSF1A, SERPINH1, HIRA, NUMB, IL1B, STAT6, FLI1, STRA6, LRPAP1, ATP8A2, E2F8, STAR, ARNT2, FABP4, SNCG, RB1, ANKRD17, RNF111, OGA, PTGER4, NR4A1, MUC1, CIP2A, HNRNPK, ITGB6, NCR2, XBP1, ARHGAP21, TCF7L1, PBRM1, IL7, GZMB, ELAVL1, ETS1, TSC22D3, ANXA7, HTT, EPO, AGER, CLEC11A, CDK12, TAS1R3, ERO1A, CDK2AP1, NLRP12, FN1, ATP7B, COCH, AQP1, BSG, WSB1, IRF1, SIGIRR, ACKR2, SWAP70, PAK1, NKX2-1, KLF9, YY1, SCX, IL6R, GJA1, SMAD3, FOSL2, BMP7, LIN9, TLR4, G6PC3, VIPR1, IL13, KLF4, GIP, MAPK9, GPX1, MRTFB, NUCLEOLIN, MAX, AKT2, FOXP3, IL33, CTR9, IKBKB, CSF2RB, CYP51A1, FZD9, CD40, NFATC1, SP1, ANGPT2, MBD4, TNFAIP2, RGS10, EFNA3, GDF2, DGCR8, YBX1, BRCA1, PLAG1, INHBB, WNT7A, FES, SND1, FH, F2R, SOD1, PGR, PIGR, VHL, EPHB4, DAG1, TBXT, LILRA2, SERPINB7, SATB2, PML, MET, LEO1, ACOX1, TGFBR2, ELANE, ITGAL, SPARC, RHOA, TNFRSF18, MAP2K3, HSP90B1, ATP2A2, KLF6, IL12B, GATA3, FOS, FCGR2A, CBFB, EPAS1, CBX7, MRTFA, TFDP2, CCN1, AGT, PPBP, NPC1, ACE2, HOXD10, EGR1, SMPD2, RUNX2, S100A6, UCN2, NFKBIE, RELB, AHR, IL7R, ARRB1, ACE, CDCA7L, ITGB3, MED1, HBB, IRAK4, AEBP1, APOE, CTCF, SELP, NCSTN, HAND2, GNMT, PRDM1, IFNW1, PLAUR, SRC, PLK4, NGF, PDGFC, SPP1, PTGS2, LECT2, BTK, ITGA4, MKNK1, FOXG1, ZNF423, E2F6, CREBBP, FGF10, FGF8, COL4A3, VIM, DVL2, ACVR1, CYP2E1, MVP, RALBP1, POU2F1, E2F4, TXN2, LRP1, HSPD1, NFE2L2, HOXC6, MXI1, TMPO, CSF1, MAP3K5, OTX2, IL36B, SMC3, TFE3, TP53, SOCS1, GRN, CHUK, KLF2, IGFBP2, PITX2, LEPR, RASGRF1, JUN
Column: pone.0176679.s006.xlsx-Tumor_MLL_vs_AT1-Unnamed_1

Genes (663): ABCA1, NRTN, SHH, USF1, JAK2, IL27, KRAS, GATA6, KSR1, KLF4, CNOT7, MAPKAPK2, NME1, RBPJ, NOG, MAP3K7, CSF1R, MBNL1, CD53, FOXF1, FOLR1, AR, CCL3, COL18A1, ITGA6, SPHK2, HOXC8, SUMO2, TGFBR1, ADGRF5, APEX1, SGCG, IL6, MKNK1, APBB1, FOSB, ZEB1, IPMK, CST3, ATF3, ECSIT, FGF2, ITGA5, AKIRIN2, CRP, ENTPD2, FOSL1, CAV1, NFATC2, THRB, GAPDH, TNFSF11, BRCA1, WNT3A, ZIC2, PIM1, GNA15, LDLR, RTN3, AKT1, FOXM1, CASP2, FOXL1, SNW1, IKBKE, AICDA, DPP4, NTRK1, RALA, PSEN1, PLAG1, LTBR, SIRT1, EFNA2, IL36G, GDF9, MAP3K1, SPRY1, EIF2AK3, TLR9, EFNA4, SPRY4, IL6R, MAPK13, CXCR2, MSC, GAB2, EPAS1, FAS, AMER1, TERF2IP, NANOG, KDM5B, PDLIM2, TSC2, KCNIP2, CBX5, RASSF1, SMAD7, CAPN3, IL13, MYCN, IL36B, DPH5, CHRNA7, REL, HOXD9, AGTR1, STAT2, SOS1, PITX2, ASXL2, HEXIM1, PTGS2, FOXD1, HINT1, PDE3A, BMP4, SMAD4, ITM2B, FBXO32, NRG1, ENTPD1, PLAT, TMSB4X, KCNK9, CACNA1C, PTH, LEPR, ESR2, ATF1, BRCA2, IDO1, LMNB1, APLP2, NR3C2, LRAT, ARNT, SLC25A13, CD44, SPDEF, PIM2, CDH4, SREBF1, HDAC6, FGF7, MMP8, MAP2K7, EMD, PKN1, MEOX2, IRS1, IFNL1, LAMC1, E2F3, HP, PLAU, HOXD10, IGF1, TSC22D1, STK11, LIPE, SOD1, NEUROG1, GDF2, PAX5, IGFBP4, TRAF3, PAEP, WNT1, NKX2-3, STAT1, JDP2, SEMA3F, SIX5, NOS2, HIF1A, SIAH2, MYD88, IRAK4, MAX, MDC1, SOX10, WT1, SP3, CCK, SRF, DVL2, AGT, ALK, BMP2, RUNX2, TFAP2B, YES1, FGF1, NCAM1, S100A6, PGR, TLR4, CCR5, ATP8A2, FOS, TGFBR2, RPS6KA5, SPIB, FOXC2, KCTD11, ITGA3, STX2, RAF1, NODAL, BACH2, NGF, PGF, NFKBIA, ABL1, FBXW7, FGFR2, CSHL1, TRIM54, SAMSN1, PSEN2, BMP6, FCGR2B, THRA, FZD8, GCLC, THBS1, SMARCA4, NR1I2, IRF7, IL1A, TET2, DOCK8, CXCL12, NFKB2, VCAN, EDN1, VEGFA, DKK1, GMNN, HOXB4, ELK3, TNFSF10, MMP1, GNA13, SUFU, IFNA2, HNRNPA2B1, NBEAL2, CEBPA, HNF1B, CHRM4, SOX3, PTGS1, RELB, HMOX1, HIC1, MUC1, WNT5A, MYOCD, NR3C1, TPM3, ATF2, SURF1, CAPNS1, CYLD, TSC1, VEGFB, PAX3, CLDN7, FOXL2, BCL6, DICER1, IL36R, MAP2K4, HOXC6, FH, GFRA2, SP1, GPD1, ZNF24, KLF6, LRPAP1, EFNA5, RBFOX2, PIK3R1, GLI2, RDH8, EGR1, FBN1, DCN, EPHB4, IRF3, CST5, TTN, EP300, NOTCH4, DHH, CD40LG, ANGPT2, MAP2K3, ETS1, UPF2, TLR7, DAB2IP, STK40, PMP22, ELF4, ATF5, GNRH1, RELA, CCR6, GLI3, CTDNEP1, ABCA4, DRD1, WIF1, OGA, FKBP8, ADIPOQ, EZH2, SASH1, INHBA, SMTNL1, UBA1, NRG2, MAPK12, CEACAM1, NEK7, MSLN, BMPR2, BGN, HIRA, BMI1, F2, PRDM16, ERBB4, MAPK8, ADAMTS12, EGFR, MYC, MRTFA, ATXN7, RARG, TWIST1, TREM1, MAPK7, IKBKB, TCF7, DUSP1, RHO, ACOX1, LCN2, PRL, INHA, IL11RA, HOXC9, JUNB, TIMP1, TAC1, BRD2, XPC, HMGA1, MBD3, CDX2, TGFB3, CYP1B1, CDKN2A, GNB2, IL15, AREG, TCF4, ABCB4, IL18, BTNL2, GABPA, TNC, PROC, FOXF2, KMT2A, EXT1, CD38, CEBPB, CREBBP, FOXO3, ARRB2, FZD9, GDNF, CHADL, RBP4, APP, MEF2A, HEY2, C3AR1, STAT6, PRNP, CBX7, DNMT1, ADIPOR1, GNB1, FAM3B, HOXB5, KDM3A, EIF2AK4, ITGAV, INS, PPP3CA, KAT2B, CD40, TGFB2, KLF3, HPSE, EPHB1, HEY1, SOX1, IL12A, RAC2, IKBKG, DMD, CXCR4, FYN, PRKCE, TRAF2, PTN, IL10, MET, MYOC, UGDH, EHF, TNFRSF1B, VIPR1, NEDD9, IDH2, MAD2L1, PLP1, DECR1, MLH1, PRKAG3, BTG2, HRG, IFNAR1, HDAC3, CIP2A, XDH, FGF10, IFNB1, IRF2, SKI, ANXA1, GLI1, FOXA2, CCR9, ARHGDIG, TLR3, CD28, IFNG, POU5F1, TNF, CCN2, TLR2, NFATC1, C5, DYSF, KLF2, CEBPE, NFIX, NUMB, NAMPT, HDAC10, BIRC3, TNFRSF1A, IDH1, MAML1, CGA, ATXN3, JAG2, TICAM1, PTGER4, LIMA1, EGF, CXCL8, GH1, APOE, IKZF1, RUVBL2, DDX20, ZNF217, MECP2, SPHK1, EIF2AK2, SOX4, RPA1, HNF4A, NPC2, IGF2, PTPN1, TIMP3, IFNAR2, PTGES3, TP63, RPS6KB1, MYBBP1A, MAPK9, EPO, CSNK1E, ERBB3, EIF4G2, MYRF, NPPA, PRKCB, CX3CR1, NAT8, INSIG1, ATM, CD70, HDAC4, STAT3, MAPK1, LIF, CLU, HUWE1, S100A9, PAF1, TNFSF12, SUMO3, CNR1, FOXA1, TBK1, HOXA10, TGFB1, MACROH2A1, IL10RA, HRAS, TP53, RET, GDF15, ADORA2A, EFNA3, TGFA, IL5, PELP1, CCL2, TRPC3, F2R, GNB3, GGA1, LEP, RPS6KA4, LGALS1, PRKACB, H2AX, CSF3, IRF1, LGALS3, RNF2, NKX2-1, CDK2AP1, CLEC11A, HLX, ROCK1, GGA3, ABCG1, ELF3, ERBB2, GAB1, RARA, ATP2A2, BACE1, CSF2, PRKCD, NR4A1, SMO, FOXO1, HOXB9, CDH1, PLAAT4, IRF5, TAB1, DLL1, RCE1, DOT1L, TRIM24, RXRA, ESR1, SPI1, HDAC2, DGCR8, MED28, HOXA13, NMNAT1, LRP6, SFTPA1, TXN, MAPK14, SAA1, BMP7, ASXL1, LRP1, BARX2, POR, OSM, IL1R1, KDM2B, TRPV4, CDC73, AGER, COMMD1, CHUK, SMAD3, STAT5A, MEF2C, ECE1, ERG, IL36A, IL4, GATA4, IL1B, STAT4, SLC2A1, ADAM10, MYH11, PRKCI, MAP3K8, CCN1, OTX2, NOD2, CYP1A1, CTNNB1, KISS1, INSR, CDX1, BDNF, USP2, MAP2K6, CDH11, PLCG1, NFIB, ITGB1, HGF, SDHA, NOTCH1, SBDS, ADAM21, TP73, JUN, AHR, RETNLB, CREB1, CSF1, EFNB2, SOX2, INHBC, F3, HOXA5, CORT, NFKB1, ATN1, DKK3, MTPN, FBLN2, S100A8, PON1
Column: pone.0176679.s008.xlsx-MLL-TINT_vs_control-Unnamed_1
Caption: (the entire result of the downstream effect analysis, Diseases and Functions, are shown in **S5 Table**)  GO enrichment analysis of prostate TINT.IPA core analyses were performed for each comparison (MLL vs. control, AT1 vs. control, and MLL vs. AT1). DEGs with FC ≥ 1.25 and p ≤ 0.05 were included in the analyses. The entire result of the sections Diseases and Functions, and Upstream Regulators are shown. MLL, n = 7; AT1, n = 6; control, n = 8. GO, Gene Ontology; TINT, Tumor Instructed Normal Tissue; IPA, Ingenuity Pathway Analysis; DEG, Differentially Expressed Gene; FC, Fold Change.(XLSX)  Click here for additional data file

Paper: PMC5417597 (part 2 of 2)
